Gene lists read by software from the paper's tables and supplementary files (Rummagene). Names were converted to human gene symbols, whatever the organism studied; row order is not kept.

Genes (10): ADAMTS15, CES2, CES3, EGFL7, FES, FGFBP1, HMBS, IQGAP2, KLK13, MSLN
Column: v1.xml-TABLE_2-Patients_vs_healthy_controls

Genes (10): CALB1, CHCHD6, CRISP2, DTNB, FGFBP1, GRPEL1, NHERF2, RTBDN, SHPK, TAFA5
Column: JNE-38-e70289-s001.docx-0-G1_vs_G2_Assay_Protein

Paper: PMC13653069
